Source: Rummagene, which extracts columns of genes from supplementary tables. Genes are given as human symbols even where the study used another organism, and not in the table's order.

Genes (79): SMC2 SKA1 WASHC1 COXFA4 SAMM50 LBR OXCT1 NCBP1 PSMC4 RAD23A RAC2 U2AF1L4 EPRS1 KRT8 XIRP2 DDX31 DNMT1 SULT1E1 IQGAP2 RRAGB DDB1 GLUL GSDMB AOX1 DES SF3A3 FBN1 CYB5R3 ATP5F1A TUBB2A PIWIL1 HSD17B11 RPL32 YWHAH RAB11FIP1 H2AJ TNC TPT1 LCN2 PLBD1 HDGF EPHX1 H2AX SUPT16H ACOX1 ZWILCH UNC119 S100A9 HNRNPH3 ARFGAP3 TPM4 HPCA PSMB6 RPL14 COL1A1 TOP2A LAMA1 VPS4A CWC25 RPL23A RPL26L1 RPL37A PSMD13 ARID1A ABCF1 KHDRBS1 SAPCD2 STRAP PCNA HSPE1 MPO PRG3 AGR2 LIG1 RPS24 BAIAP2L1 C1QBP COL1A2 ALDH9A1
Column: Table_2.xlsx-Sheet2-Unnamed_1
Caption: Click here for additional data file

Genes (916): LGALS3 ARF4 FLOT2 PRPF19 RAB11FIP1 DNM2 RUVBL1 RPS7 KPNB1 ATP23 ACO1 RPS9 AP3M1 COPS2 AOX1 HNRNPU HSPD1 RPL23A MAGOH RTN4 SERPINB1 COL6A3 PAK2 ZNF345 DDX24 EGFR ASH2L PDE4C HBB LRRC59 CAPZA2 HNRNPH3 ARPC3 CCT7 ACP1 RPS8 ATOX1 FLNB DDX3X PCDH15 PSMD4 S100A11 EIF2B2 RTCB CORO1C DNAJA2 EMSY SRI FGB ARF3 FKBP4 RBM3 CLIC2 ATP5PB NCF1 NANS UQCRC2 GLOD4 SF3B1 LPP ADCK2 SAR1A CHMP1B RPS15A EIF6 AKR1A1 VIL1 GOT2 PSMD2 EPHX1 REEP5 DDAH2 NDUFA5 PLEKHF2 CNP TUBB ARHGAP10 MIF ADGRB1 SERPINC1 ANP32E EPPK1 CHD4 RPL27A MTAP CAPZB PSMD6 LAP3 CSE1L RPL8 RPS19 HSD17B11 AIFM1 ABHD14B ARAP3 MCM2 HSPH1 PSMB3 SSRP1 H2AX PSME2 SEPTIN7 PSPC1 COPE DHX15 ITIH4 CKB SERBP1 ZBTB25 YIPF5 ASS1 RPL37A GPR179 SEC23IP PREP UBA3 P4HB HNRNPH1 CARD14 MTA2 FSCN1 ORM1 RPL14 ENO1 YWHAZ TES DCN CASP7 YWHAE AGR2 RPL28 PSMB1 ALDOB WASHC1 TMEM43 TEKT2 XPO7 ELAVL1 HNRNPDL SCP2 UAP1L1 HNRNPUL2 PSMC3 ARMCX3 ATP5PO BRPF3 FN1 SCIN MAOA NPEPPS MCM5 PSMD8 CORO7 RPA1 FH EHD1 ACIN1 NCKAP1L RPL3 ZWILCH NPM1 PTGES3 CCT2 SEPTIN6 CREB3 RBBP4 STRC LAMA4 CFL1 NCBP1 DAD1 PDIA4 PLA2G2A ILF3 CWC25 TTLL12 HPRT1 RPS5 KRT20 RPS10 LMNA GPI H1-4 ERAP1 RPS12 ALDH9A1 SUB1 SND1 PLEKHG4 GCN1 DCDC1 CP NID1 CKAP2L H1-0 FHL1 PPM1A HNRNPL COPS5 HOMER2 RAP1A ARFGAP3 AIMP1 SELENBP1 ANXA6 PSMA6 BLVRB HSPA6 EIF4B RBMX EEF1B2 HM13 PCYOX1 S100A9 KDELR2 RUVBL2 SLC25A5 PSMB2 RPL23 FASN ATP1B3 ADAMDEC1 SGTA KLHDC1 IDI1 RRAS2 ATP5F1A IDH2 SEC23B SEC61A2 RNH1 HNRNPA3 H2AJ SCLY ALDH2 PFAS POLR2G HNRNPA0 RANBP1 ETF1 RPS2 FCGBP RPL21 UNC119 VDAC1 PYGL SAE1 MDH1 CPNE3 TM9SF2 YWHAB MDN1 RAB1A CYB5R3 ABCF1 COPB1 DLST LTA4H DEK ADD3 RAC1 GNPDA1 FTH1 OAT HADHB LYPLA2 MYH9 ZGLP1 RAB10 ACTN2 DGKB TEX9 RPL36 SFN SUGT1 GRB2 HNRNPM PTP4A2 AHNAK MTCH2 MSH2 RPL18 MT-CO2 SERPINH1 MSN RPL7A SCPEP1 TSKS PSME1 FLNC XDH SAFB MYO1C TMTC4 ABCC4 GLRX3 CAND1 CDH17 TAGLN2 MYL9 MX2 TALDO1 CCT8 ME2 HYOU1 KMT2C TOP1 RAC2 SPCS3 HSPA9 RANGAP1 PGRMC2 ACTN1 ARPC2 CLIC1 TUBB2A RCC2 PRPS1 RBM39 CTNNA2 TNC PPP1R12A PSMD14 NECAP2 ILF2 CLIC4 ARHGAP25 NT5C2 CIDEA AK2 LCP1 RAB14 MX1 PDLIM1 ITCH ANP32B CDC42 NUP155 SCAMP2 RPSA ELOB COX5B GLUL API5 KHSRP DNPEP PRDX4 PPIB PLBD1 ACADS RPL13 COTL1 FABP3 ANPEP VPS29 DCTN1 ASRGL1 LPGAT1 A2M PRDX2 PTPRC PGM1 CANX NME2 ANP32A CTBP2 IARS2 NONO RPL27 PFN1 RALGAPA2 EPB41L2 PPP2R1A CORO1B C1QBP IMPDH2 PSMB9 SNX3 ARPC5 PCBP2 IQGAP2 RPL19 DKC1 CNIH4 FABP5 IGL CTSS DDX1 COL14A1 PUF60 HADHA HP FGL2 IFITM1 LGALS1 OGN PGM5 C3 PSMA1 SMC2 IGK CLU NID2 NUCLEOLIN DCTN4 FBN1 LGALS9 PRMT5 NARS1 RPL4 PLCB2 KARS1 UQCRC1 CAST SFPQ CNDP2 FUBP1 MAT2A OARD1 RPL26L1 SMS RIDA KHDRBS1 DPYSL2 WWC3 INPP5D STRAP STOM HNRNPK SF3B2 LIG1 LSM5 SNRPD3 PLS1 A1BG PSMC4 RAB6A CCHCR1 LASP1 NUMA1 ATP1A1 EEF1G COL1A2 CTSZ TUBB6 EIF2AK2 RRBP1 CNOT1 RFX6 AP2A1 RELA NUCB1 PHGDH NSFL1C H2BC21 BPNT1 RPS24 USP5 LIMA1 LBR NPEPL1 PIWIL1 LGALS2 GMFG PSAT1 MAP4 PSMB10 CD2AP UACA SHMT2 G3BP2 SYNCRIP MUC2 DNAJA1 GMPS PLCG2 PALLD MGST3 OTUB1 H1-10 PSMD13 LONP1 PLEC SNX6 OSTF1 FNBP1 PGM2 MBNL2 HSPE1 VAT1 AQR CPEB3 LGALS4 VDAC2 PSMD5 EMILIN1 GUSB LIMS2 AP1B1 PRDX5 CAVIN2 CCAR1 H1-2 RPL5 HCLS1 SHPRH UBE2D2 AHCY SEC61B VPS4A LCN2 RPL35 PPP2CA PRMT1 MATR3 PITPNA MAP2K1 CAP1 HGF ACTB SKA1 SLC3A2 CLTC CRNKL1 CTNND1 PRG3 METTL25 PARVA PDCD6IP PSMC5 KCTD12 RPL38 ACTN4 ARID1A CCDC6 RACK1 MYBBP1A CCT6A KRT19 VCP RAB2A SPCS2 ANKRD44 HMCN2 HNRNPA2B1 RPL11 CYBB NNT ATL3 TMEM64 ULK4 COL6A2 AK1 GSN MYL6 ADH5 PA2G4 ETHE1 HDGF PARK7 VIM PTPA SAPCD2 H1-3 VARS1 IPO5 APRT COXFA4 EIF2A BZW1 COPS4 LMNB1 RPL9 CDH1 ARPC4 ITGB5 FLII ST13 TGFBI RPS17 IMMT HEATR4 SEPTIN9 LMNB2 RPL32 HPCA ACADVL CSRP1 DDX5 SNRNP200 NASP PHF5A COPA HK1 RPS23 MTHFD1 RAN LRRC14B TRIM28 DDX17 SCN2A VDAC3 DDB1 RFX7 RPS11 PGD PRKACB PFKP SEC31A CLTA NAALAD2 AKR1B1 CCAR2 SMCHD1 STT3A TXNRD1 ACO2 PPIA RPL34 RPS21 COL3A1 RPS3A HSPG2 PABPC4 NAV1 FUS CYFIP2 MDH2 AP3B1 LDHA SDHA UBE2N SSB GNAI2 ABI1 XPOT FERMT3 RPS15 RNF126 PDLIM3 FGG BAIAP2L1 NSF SUPT16H COL18A1 SYPL1 VPS35 PSMA5 MYO6 MAPRE1 MYH14 SQOR PHC3 RRAGB MYO1B PSMA4 LMAN2 HNRNPAB PAICS RPS6 NOP58 U2AF1L4 RPS13 TUFM COL12A1 APEX1 DOCK2 RANBP2 TAPBP SACK1G APAF1 TEX15 ADAM10 RCN1 PFKL AZU1 GALK1 RFTN1 PLS3 SH3BGRL3 GFUS PPP1CC SPTLC1 CTSH COPG1 LRRC47 EIF5 IDH3A SULT1E1 MYH11 ARHGDIA RBP1 ALDOA ACY1 SLC26A2 CPSF6 XIRP2 RPL15 GPX1 ERH RPS26 SPTBN1 BCLAF1 RECK DLD SF3A3 CCT4 CRKL LRCH1 FAU NFE2L2 AKR1B10 RPRD2 AP2M1 ERP29 ABR CPNE1 HARS1 FAM174A PDAP1 ARHGAP1 CLCN1 CEMIP DAP DPYSL3 GSTP1 RBM12 VCL CASP1 HPX RHOG ITGA1 YWHAH CAPN1 TXNL1 NUTF2 OGDH RPN1 RPL22 MCM3 EIF4A1 TPI1 G6PD COL5A2 KATNAL2 TPPP3 DDT SMYD1 PSMB6 DPP3 RAP2C SRCIN1 HSPA4 PSMA2 ZNF207 PSMA3 RPL36A CAT ACAT2 TXNDC5 SAXO6 CCT3 PAXIP1 S100B RPL10A VRK1 RAB5A SF3B3 RPL30 PTBP1 FLNA LRATD2 GLS ACSL5 PSMA7 DYNC1LI1 MACROH2A1 HDAC1 ABCC9 TKT SMARCA2 RNASEH2A MCM7 CMAS SMARCAD1 SUCLG1 UPF1 GANAB IFI16 PCBP1 CAD ASXL3 PDIA6 RNASE2 ACAA2 TAP1 TTC21B PSMC2 COL6A1 U2AF2 MSRA TPM3 COMT TPM1 SNX1 LSP1 MRPS10 ACOX1 CNN1 CS ALDH3A2 PAFAH1B1 TCEA1 GNB1 TMPO CCT5 ITIH2 ACAT1 PCNA LUC7L ANXA3 SIGLEC1 CRIP1 ACLY CTSD RPL6 MAT2B WDR1 SNRPD2 LAMA1 SRP54 NFKB1 GSDMB STIP1 EPRS1 ARPC1B SOD2 HNRNPUL1 SAMHD1 VAPB GCC1 ACTA2 NMI CD9 SENP7 PPA2 PSMB4 RAD23A FGA STAT1 EIF5A TRIM25 OXCT1 TUBA1C SRSF7 COL2A1 UHRF1 GART CAMK2D STMN1 GALM PRKCSH COL1A1 COPB2 VPS26A TPT1 PGK1 NDUFS1 TPM4 MPO PRELP CFB TNPO2 KRT8 DBI RPN2 EEF2 ALDH1A1 CAPZA1 TXN ITGA6 TOP2A ABRACL CTNNB1 MCM6 LRPPRC CASP6 RPLP1 ALB RPL35A TLN1 ETFA SUCLG2 DDX31 QDPR TFAP4 ABCE1 YWHAQ IQGAP1 XPNPEP1 DYNC1H1 SH3GL2 GSR PRPF8 NUP98 LDHB GDI2 DES GNA14 ESD REG4 SAMM50 MCRS1 RPLP0 MVP RBM8A
Column: Table_1.xlsx-SUPPLEMENTARY_TABLE_1-Gene_name
Caption: did not differ significantly in ilea of C. parvum challenged and unchallenged calves ( **Supplementary Figure S1A**)  Click here for additional data file

Paper: PMC10189047
